Source: Rummagene, which extracts columns of genes from supplementary tables. Genes are given as human symbols even where the study used another organism, and not in the table's order.

Genes (5): BRAF, KRAS, MAP2K1, MAP2K2, YWHAZ
Column: Table1.xlsx-Foglio1-Gene

Paper: PMC12277328
